Paper: PMC10875613
Gene lists read by software from the paper's tables and supplementary files (Rummagene). Names were converted to human gene symbols, whatever the organism studied; row order is not kept.

Column: mmc3.xlsx-TableS3-Unnamed_6
Genes (15): FBXL5 IGF2BP1 BST1 TBC1D19 FGFBP2 LGI2 ZNF652 CC2D2A KIAA0232 PROM1 RPGR STIM2 C1QTNF7 TAPT1 CASP7

Column: mmc3.xlsx-Table_S6-Unnamed_6
Genes (10): PROM1 STIM2 FGFBP2 FBXL5 TBC1D19 CC2D2A BST1 C1QTNF7 LGI2 TAPT1

Column: mmc3.xlsx-Table_S8-Unnamed_2
Genes (8): BST1 RBPJ ANAPC4 PI4K2B SEPSECS CASP7 GLO1 PPARGC1A

Column: mmc3.xlsx-TableS9-Unnamed_2
Genes (15): RBPJ BST1 CPEB2 TAPT1 STIM2 PROM1 DNAH8 LDB2 CC2D2A FGFBP2 CASK GLP1R ANAPC4 IGF2BP1 SLC34A2
